Paper: PMC3563981
Source: Rummagene, which extracts columns of genes from supplementary tables. Genes are given as human symbols even where the study used another organism, and not in the table's order.

Column: cddis2012193x3.pdf-1-NFE2L3
Caption: Click here for additional data file
Genes (22): PIGV PPAN GBA2 BCL11B NDST3 P2RX5 RUNX1 HECTD2 MPPED2 AGPAT1 BCL11A ID3 CDO1 FADS1 AHSP HMGCS1 HS6ST1 DEGS1 FBXO15 ENPP4 NT5E PEX2

Column: cddis2012193x3.pdf-2-Unnamed_0
Caption: Click here for additional data file
Genes (23): TFRC NTN4 MYO9A STAT3 JAK1 CAPSL YRDC ASB9 EFNB2 NCOA7 KIR3DL2 ACVR1 NCK1 TOB1 SLA KIR2DL3 IMPA2 GPER1 IRS1 RNF14 KIR3DL1 ATAD2 TSPAN5

Column: cddis2012193x3.pdf-3-ATP2B4
Caption: Click here for additional data file
Genes (20): TUBA4A DYNC2I1 CCM2 TUBA3D RP1L1 LAT CCDC6 RALGDS RADX SNTB2 TUBA3E PHACTR3 NHERF1 MID1IP1 SASH3 ARPP21 FBXO32 RGMA SBK1 GABARAPL1

Column: cddis2012193x3.pdf-4-Unnamed_0
Caption: Click here for additional data file
Genes (16): VANGL1 TLCD4 MIDN PLAC8 NLGN4X GSE1 ANKRD55 LYSMD2 ADAM9 YPEL1 CASTOR1 BEND3 PALM2AKAP2 PDCD2L ICAM2 LRRC28

Column: cddis2012193a.nxml--Symbol
Caption: DEX revealed that 38 genes were commonly repressed by the GR-C3 and GR-D3 isoforms (**Table 2**)  Genes commonly repressed by the GR-C3 and -D3 isoforms in the presence of PMA and ionomycinP<0.01LTBIL-8ZFP36L1MMP10CDKN1ATNFSF14TNFSF10RGS16PLEKHF1EGR2ATP6V0A4TNFGZMBGADD45ANAMPTCSF2GEMICOSNOTCH1IRF1PHLDA1TPST2DDIT3GPR18KCNK1ID3XAF1ASPHSATB1PMAIP1SH3RF2GLDCATP2B1IL-23AHMGCRTNFRSF10BAIREPTPN22
Genes (38): DDIT3 HMGCR MMP10 EGR2 CSF2 AIRE TNF SATB1 IL23A ATP2B1 TNFSF14 OCA2 GEM GLDC ZFP36L1 ID3 TNFSF10 GZMB GPR18 SH3RF2 ATP6V0A4 CDKN1A ASPH KCNK1 NAMPT PTPN22 LTB PLEKHF1 PMAIP1 RGS16 ICOS NOTCH1 IRF1 XAF1 GADD45A PHLDA1 TPST2 TNFRSF10B

Column: cddis2012193x4.pdf-1-Unnamed_0
Caption: Click here for additional data file
Genes (6): SIX6 STIM1 TRAF3IP3 CADM1 ZMIZ1 ITGA6
